Paper: PMC12651502
Source: Rummagene, which extracts columns of genes from supplementary tables. Genes are given as human symbols even where the study used another organism, and not in the table's order.

Column: cimb-47-00910.nxml-Table_2-Name
Genes (12): ACHE, ALB, AURKA, CCNA1, CCNA2, CHRM2, HTR2C, JAK1, PRKCA, SLC6A3, SLC6A4, TYR
